Paper: PMC8387416 (part 2 of 3)
Source: Rummagene, which extracts columns of genes from supplementary tables. Genes are given as human symbols even where the study used another organism, and not in the table's order.

Column: 41467_2021_25361_MOESM4_ESM.xlsx-Sheet1-Unnamed_89
Caption: by hierarchical clustering, using “SciPy” package in Python (Fig. 5b, c and Supplementary Data **1**)  Supplementary Data 1
Genes (8): ADSS1, AKR1C1, ATF2, CLK1, GBP7, IFNL1, MSRA, UPK3B

Column: 41467_2021_25361_MOESM4_ESM.xlsx-Sheet1-Unnamed_90
Caption: by hierarchical clustering, using “SciPy” package in Python (Fig. 5b, c and Supplementary Data **1**)  Supplementary Data 1
Genes (8): B3GNT7, CLU, ITIH2, LGALS9B, NUDT4, PPP1R1B, THBS1, ZBP1

Column: 41467_2021_25361_MOESM4_ESM.xlsx-Sheet1-Unnamed_91
Caption: by hierarchical clustering, using “SciPy” package in Python (Fig. 5b, c and Supplementary Data **1**)  Supplementary Data 1
Genes (8): ARHGAP23, CLTRN, CXCL11, CXCL16, GFM2, MYO5C, PFKFB4, SCD

Column: 41467_2021_25361_MOESM4_ESM.xlsx-Sheet1-Unnamed_92
Caption: by hierarchical clustering, using “SciPy” package in Python (Fig. 5b, c and Supplementary Data **1**)  Supplementary Data 1
Genes (8): ACTL8, CCR1, CH25H, GMCL1, HMGN1, IFITM10, MMUT, PCDHA2

Column: 41467_2021_25361_MOESM4_ESM.xlsx-Sheet1-Unnamed_93
Caption: by hierarchical clustering, using “SciPy” package in Python (Fig. 5b, c and Supplementary Data **1**)  Supplementary Data 1
Genes (8): CSF1, FGD3, IL1RN, MCAM, METRNL, RAB43, RPLP1, ZNF285

Column: 41467_2021_25361_MOESM4_ESM.xlsx-Sheet1-Unnamed_94
Caption: by hierarchical clustering, using “SciPy” package in Python (Fig. 5b, c and Supplementary Data **1**)  Supplementary Data 1
Genes (7): GMPR, NCBP2AS2, PABIR3, RASGRP2, SCNN1A, TGFB1I1, TNFSF15

Column: 41467_2021_25361_MOESM4_ESM.xlsx-Sheet1-Unnamed_95
Caption: by hierarchical clustering, using “SciPy” package in Python (Fig. 5b, c and Supplementary Data **1**)  Supplementary Data 1
Genes (8): CTSA, DHFR2, EPHA7, FOS, MRPL35, PSMB8, RTL10, TMPRSS2

Column: 41467_2021_25361_MOESM4_ESM.xlsx-Sheet1-Unnamed_96
Caption: by hierarchical clustering, using “SciPy” package in Python (Fig. 5b, c and Supplementary Data **1**)  Supplementary Data 1
Genes (8): APOBEC3C, APOL3, APOL4, GSDMB, GTF3C6, MPZL2, RPLP2, TMEM161A

Column: 41467_2021_25361_MOESM4_ESM.xlsx-Sheet1-Unnamed_97
Caption: by hierarchical clustering, using “SciPy” package in Python (Fig. 5b, c and Supplementary Data **1**)  Supplementary Data 1
Genes (8): APOL2, DDX60L, NNT, PLPP1, TMSB10, UBL5, WDR77, ZNF816-ZNF321P

Column: 41467_2021_25361_MOESM4_ESM.xlsx-Sheet1-Unnamed_98
Caption: by hierarchical clustering, using “SciPy” package in Python (Fig. 5b, c and Supplementary Data **1**)  Supplementary Data 1
Genes (8): ACTBL2, CFH, CPM, DDX56, MANSC1, MOB3C, PRKAR1B, TYMP

Column: 41467_2021_25361_MOESM4_ESM.xlsx-Sheet1-Unnamed_99
Caption: by hierarchical clustering, using “SciPy” package in Python (Fig. 5b, c and Supplementary Data **1**)  Supplementary Data 1
Genes (8): AVEN, DPP4, DUSP5, MAP2K6, NMI, RNASEH1, RSAD2, SMARCD3

Column: 41467_2021_25361_MOESM4_ESM.xlsx-Sheet1-Unnamed_100
Caption: by hierarchical clustering, using “SciPy” package in Python (Fig. 5b, c and Supplementary Data **1**)  Supplementary Data 1
Genes (8): AMIGO2, ATXN7L3B, DDX60L, LRP1, OAS1, POLR2F, SLC16A7, YPEL4

Column: 41467_2021_25361_MOESM4_ESM.xlsx-Sheet1-Unnamed_101
Caption: by hierarchical clustering, using “SciPy” package in Python (Fig. 5b, c and Supplementary Data **1**)  Supplementary Data 1
Genes (7): DMRTA1, GDPD5, GLRX2, HOMER1, MAN2A1, TLR3, ZNF217

Column: 41467_2021_25361_MOESM4_ESM.xlsx-Sheet1-Unnamed_102
Caption: by hierarchical clustering, using “SciPy” package in Python (Fig. 5b, c and Supplementary Data **1**)  Supplementary Data 1
Genes (6): FXN, INA, KRT13, MT1X, NME1, ZC3H12A

Column: 41467_2021_25361_MOESM4_ESM.xlsx-Sheet1-Unnamed_103
Caption: by hierarchical clustering, using “SciPy” package in Python (Fig. 5b, c and Supplementary Data **1**)  Supplementary Data 1
Genes (7): BBOF1, DPP3, ERAP2, OAS1, REEP6, SLC22A4, SLC39A10

Column: 41467_2021_25361_MOESM4_ESM.xlsx-Sheet1-Unnamed_104
Caption: by hierarchical clustering, using “SciPy” package in Python (Fig. 5b, c and Supplementary Data **1**)  Supplementary Data 1
Genes (5): C5, DNAAF3, ISG15, NEDD8-MDP1, TCEA3

Column: 41467_2021_25361_MOESM4_ESM.xlsx-Sheet1-Unnamed_105
Caption: by hierarchical clustering, using “SciPy” package in Python (Fig. 5b, c and Supplementary Data **1**)  Supplementary Data 1
Genes (6): CNP, GTPBP1, HCFC1R1, LRRFIP2, NCCRP1, SLC49A4

Column: 41467_2021_25361_MOESM4_ESM.xlsx-Sheet1-Unnamed_106
Caption: by hierarchical clustering, using “SciPy” package in Python (Fig. 5b, c and Supplementary Data **1**)  Supplementary Data 1
Genes (6): CSTB, FBLN1, GOLT1A, IL1A, RPS21, ZNF146

Column: 41467_2021_25361_MOESM4_ESM.xlsx-Sheet1-Unnamed_107
Caption: by hierarchical clustering, using “SciPy” package in Python (Fig. 5b, c and Supplementary Data **1**)  Supplementary Data 1
Genes (5): ARHGEF25, COPRS, GCOM1, LCN2, PRELID1

Column: 41467_2021_25361_MOESM4_ESM.xlsx-Sheet1-Unnamed_108
Caption: by hierarchical clustering, using “SciPy” package in Python (Fig. 5b, c and Supplementary Data **1**)  Supplementary Data 1
Genes (5): ATP2B4, CC2D1B, CXCL10, MYO18A, TMEM156

Column: 41467_2021_25361_MOESM4_ESM.xlsx-Sheet1-Unnamed_109
Caption: by hierarchical clustering, using “SciPy” package in Python (Fig. 5b, c and Supplementary Data **1**)  Supplementary Data 1
Genes (6): AKR1C2, DPH2, EIF3J, EMP2, GDA, H3C10

Column: 41467_2021_25361_MOESM4_ESM.xlsx-Sheet1-Unnamed_110
Caption: by hierarchical clustering, using “SciPy” package in Python (Fig. 5b, c and Supplementary Data **1**)  Supplementary Data 1
Genes (5): AHCYL1, HNF4G, QTRT1, TNFAIP2, ZNG1A

Column: 41467_2021_25361_MOESM4_ESM.xlsx-Sheet1-Unnamed_111
Caption: by hierarchical clustering, using “SciPy” package in Python (Fig. 5b, c and Supplementary Data **1**)  Supplementary Data 1
Genes (6): EMC7, PDPR, SPIRE2, TMEM243, VMA21, VNN2

Column: 41467_2021_25361_MOESM4_ESM.xlsx-Sheet1-Unnamed_112
Caption: by hierarchical clustering, using “SciPy” package in Python (Fig. 5b, c and Supplementary Data **1**)  Supplementary Data 1
Genes (5): BTBD6, IFNGR1, NIBAN1, SLC19A3, TIMP3

Column: 41467_2021_25361_MOESM4_ESM.xlsx-Sheet1-Unnamed_113
Caption: by hierarchical clustering, using “SciPy” package in Python (Fig. 5b, c and Supplementary Data **1**)  Supplementary Data 1
Genes (6): AQP3, GALNT10, HMGA2, ITIH2, LETM2, RARB

Column: 41467_2021_25361_MOESM4_ESM.xlsx-Sheet1-Unnamed_114
Caption: by hierarchical clustering, using “SciPy” package in Python (Fig. 5b, c and Supplementary Data **1**)  Supplementary Data 1
Genes (6): CATSPERB, FBXO2, HMGN3, PLAAT2, RPS27L, SLC52A3

Column: 41467_2021_25361_MOESM4_ESM.xlsx-Sheet1-Unnamed_115
Caption: by hierarchical clustering, using “SciPy” package in Python (Fig. 5b, c and Supplementary Data **1**)  Supplementary Data 1
Genes (6): ID3, PFKFB4, PIK3R2, PROCR, UBTF, WNT7B

Column: 41467_2021_25361_MOESM4_ESM.xlsx-Sheet1-Unnamed_116
Caption: by hierarchical clustering, using “SciPy” package in Python (Fig. 5b, c and Supplementary Data **1**)  Supplementary Data 1
Genes (6): ACTL8, DNTTIP1, KREMEN1, KRT13, TMEM176B, TNFAIP6

Column: 41467_2021_25361_MOESM4_ESM.xlsx-Sheet1-Unnamed_117
Caption: by hierarchical clustering, using “SciPy” package in Python (Fig. 5b, c and Supplementary Data **1**)  Supplementary Data 1
Genes (6): CLTB, CYP1A1, EEFSEC, KRTCAP3, MAOA, TCEAL3

Column: 41467_2021_25361_MOESM4_ESM.xlsx-Sheet1-Unnamed_118
Caption: by hierarchical clustering, using “SciPy” package in Python (Fig. 5b, c and Supplementary Data **1**)  Supplementary Data 1
Genes (5): ECI2, HLA-G, HLF, LAMA5, MEMO1

Column: 41467_2021_25361_MOESM4_ESM.xlsx-Sheet1-Unnamed_119
Caption: by hierarchical clustering, using “SciPy” package in Python (Fig. 5b, c and Supplementary Data **1**)  Supplementary Data 1
Genes (6): CEACAM16, RASL11A, SEC22A, TCEAL9, TLX3, UGT1A5

Column: 41467_2021_25361_MOESM4_ESM.xlsx-Sheet1-Unnamed_120
Caption: by hierarchical clustering, using “SciPy” package in Python (Fig. 5b, c and Supplementary Data **1**)  Supplementary Data 1
Genes (6): NDRG2, RBM25, RPL26, TMC5, TMCC3, UBTD2

Column: 41467_2021_25361_MOESM4_ESM.xlsx-Sheet1-Unnamed_121
Caption: by hierarchical clustering, using “SciPy” package in Python (Fig. 5b, c and Supplementary Data **1**)  Supplementary Data 1
Genes (6): ALDH1A3, CHCHD10, DHFR, H3C12, PCDHA8, SRPX2

Column: 41467_2021_25361_MOESM4_ESM.xlsx-Sheet1-Unnamed_122
Caption: by hierarchical clustering, using “SciPy” package in Python (Fig. 5b, c and Supplementary Data **1**)  Supplementary Data 1
Genes (6): AKR1B15, IRF7, PTGES, RSAD2, TIMM17B, WDR72

Column: 41467_2021_25361_MOESM4_ESM.xlsx-Sheet1-Unnamed_123
Caption: by hierarchical clustering, using “SciPy” package in Python (Fig. 5b, c and Supplementary Data **1**)  Supplementary Data 1
Genes (5): ACAT2, ALDH1A1, ALG10, CXCL1, KLF2

Column: 41467_2021_25361_MOESM4_ESM.xlsx-Sheet1-Unnamed_124
Caption: by hierarchical clustering, using “SciPy” package in Python (Fig. 5b, c and Supplementary Data **1**)  Supplementary Data 1
Genes (6): CRPPA, CSNK1G2, EXOSC8, FAM131B, FAM168B, UGT1A9

Column: 41467_2021_25361_MOESM4_ESM.xlsx-Sheet1-Unnamed_125
Caption: by hierarchical clustering, using “SciPy” package in Python (Fig. 5b, c and Supplementary Data **1**)  Supplementary Data 1
Genes (6): CA9, FABP5, PLAT, SH3BP2, SPINK1, WBP1L

Column: 41467_2021_25361_MOESM4_ESM.xlsx-Sheet1-Unnamed_126
Caption: by hierarchical clustering, using “SciPy” package in Python (Fig. 5b, c and Supplementary Data **1**)  Supplementary Data 1
Genes (6): AQP3, FAM171B, FBXO6, H3C4, PDAP1, TPM2

Column: 41467_2021_25361_MOESM4_ESM.xlsx-Sheet1-Unnamed_127
Caption: by hierarchical clustering, using “SciPy” package in Python (Fig. 5b, c and Supplementary Data **1**)  Supplementary Data 1
Genes (6): CYBRD1, HLA-DPA1, LSM3, PCDHA5, WNT7B, ZNF664

Column: 41467_2021_25361_MOESM4_ESM.xlsx-Sheet1-Unnamed_128
Caption: by hierarchical clustering, using “SciPy” package in Python (Fig. 5b, c and Supplementary Data **1**)  Supplementary Data 1
Genes (6): ADAM19, BPIFB1, ERO1B, FERMT1, H4C16, NEDD9

Column: 41467_2021_25361_MOESM4_ESM.xlsx-Sheet1-Unnamed_130
Caption: by hierarchical clustering, using “SciPy” package in Python (Fig. 5b, c and Supplementary Data **1**)  Supplementary Data 1
Genes (6): ABT1, CLDN16, CYP2B6, ITM2A, NUDT4, SLC75A1

Column: 41467_2021_25361_MOESM4_ESM.xlsx-Sheet1-Unnamed_131
Caption: by hierarchical clustering, using “SciPy” package in Python (Fig. 5b, c and Supplementary Data **1**)  Supplementary Data 1
Genes (6): AASS, CAPN8, CCL2, MYO5C, PTGES, TOMM5

Column: 41467_2021_25361_MOESM4_ESM.xlsx-Sheet1-Unnamed_132
Caption: by hierarchical clustering, using “SciPy” package in Python (Fig. 5b, c and Supplementary Data **1**)  Supplementary Data 1
Genes (6): APOL3, CBX5, EMC10, HMGB3, TPM4, VSIR

Column: 41467_2021_25361_MOESM4_ESM.xlsx-Sheet1-Unnamed_133
Caption: by hierarchical clustering, using “SciPy” package in Python (Fig. 5b, c and Supplementary Data **1**)  Supplementary Data 1
Genes (6): DEFB1, FAM171A2, FANCM, MUC5B, POLE4, S100A2

Column: 41467_2021_25361_MOESM4_ESM.xlsx-Sheet1-Unnamed_134
Caption: by hierarchical clustering, using “SciPy” package in Python (Fig. 5b, c and Supplementary Data **1**)  Supplementary Data 1
Genes (6): ACAD10, ACSM3, CDKN1A, HMGA2, HMGN1, TNNC1

Column: 41467_2021_25361_MOESM4_ESM.xlsx-Sheet1-Unnamed_136
Caption: by hierarchical clustering, using “SciPy” package in Python (Fig. 5b, c and Supplementary Data **1**)  Supplementary Data 1
Genes (5): CEACAM1, ICAM1, MBD3, TAF15, YWHAQ

Column: 41467_2021_25361_MOESM4_ESM.xlsx-Sheet1-Unnamed_138
Caption: by hierarchical clustering, using “SciPy” package in Python (Fig. 5b, c and Supplementary Data **1**)  Supplementary Data 1
Genes (5): CCL20, CDH6, GCNT3, IFFO2, TMSB10

Column: 41467_2021_25361_MOESM4_ESM.xlsx-Sheet1-Unnamed_139
Caption: by hierarchical clustering, using “SciPy” package in Python (Fig. 5b, c and Supplementary Data **1**)  Supplementary Data 1
Genes (5): COL1A1, DNAJB2, FAM13B, FURIN, KDELR3

Column: 41467_2021_25361_MOESM4_ESM.xlsx-Sheet1-Unnamed_141
Caption: by hierarchical clustering, using “SciPy” package in Python (Fig. 5b, c and Supplementary Data **1**)  Supplementary Data 1
Genes (5): ATXN10, MTHFS, NPAS2, TRIR, UGT1A3

Column: 41467_2021_25361_MOESM4_ESM.xlsx-Sheet1-Unnamed_142
Caption: by hierarchical clustering, using “SciPy” package in Python (Fig. 5b, c and Supplementary Data **1**)  Supplementary Data 1
Genes (5): ATAD3C, DYRK4, RPL15, SLC40A1, TFF1

Column: 41467_2021_25361_MOESM4_ESM.xlsx-Sheet1-Unnamed_143
Caption: by hierarchical clustering, using “SciPy” package in Python (Fig. 5b, c and Supplementary Data **1**)  Supplementary Data 1
Genes (5): ASS1, MYCBP, PCDHA7, TMEM45A, ZNF33B

Column: 41467_2021_25361_MOESM4_ESM.xlsx-Sheet1-Unnamed_145
Caption: by hierarchical clustering, using “SciPy” package in Python (Fig. 5b, c and Supplementary Data **1**)  Supplementary Data 1
Genes (5): ADGRF1, CNEP1R1, ERP44, IFIT2, UBALD2

Column: 41467_2021_25361_MOESM4_ESM.xlsx-Sheet1-Unnamed_146
Caption: by hierarchical clustering, using “SciPy” package in Python (Fig. 5b, c and Supplementary Data **1**)  Supplementary Data 1
Genes (5): H2AC20, KRT10, RNASEH1, RPL9, SEMA3B

Column: 41467_2021_25361_MOESM4_ESM.xlsx-Sheet1-Unnamed_147
Caption: by hierarchical clustering, using “SciPy” package in Python (Fig. 5b, c and Supplementary Data **1**)  Supplementary Data 1
Genes (5): CD24, CDC45, CXCL1, POLR2F, TMEM59

Column: 41467_2021_25361_MOESM4_ESM.xlsx-Sheet1-Unnamed_148
Caption: by hierarchical clustering, using “SciPy” package in Python (Fig. 5b, c and Supplementary Data **1**)  Supplementary Data 1
Genes (5): ADAP1, EMC6, GPATCH4, MAPT, SZRD1

Column: 41467_2021_25361_MOESM4_ESM.xlsx-Sheet1-Unnamed_149
Caption: by hierarchical clustering, using “SciPy” package in Python (Fig. 5b, c and Supplementary Data **1**)  Supplementary Data 1
Genes (5): CXCL5, EBNA1BP2, LAMA3, PLAU, PYURF

Column: 41467_2021_25361_MOESM4_ESM.xlsx-Sheet1-Unnamed_150
Caption: by hierarchical clustering, using “SciPy” package in Python (Fig. 5b, c and Supplementary Data **1**)  Supplementary Data 1
Genes (5): ADAM19, HLA-DMB, TMED8, TMEM163, ZNF519

Column: 41467_2021_25361_MOESM4_ESM.xlsx-Sheet1-Unnamed_151
Caption: by hierarchical clustering, using “SciPy” package in Python (Fig. 5b, c and Supplementary Data **1**)  Supplementary Data 1
Genes (5): BEX3, CCN1, GALNT1, HLTF, PCDHA11

Column: 41467_2021_25361_MOESM4_ESM.xlsx-Sheet1-Unnamed_152
Caption: by hierarchical clustering, using “SciPy” package in Python (Fig. 5b, c and Supplementary Data **1**)  Supplementary Data 1
Genes (5): ID1, MRPL32, MRPL41, POLR1G, SLC28A3

Column: 41467_2021_25361_MOESM4_ESM.xlsx-Sheet1-Unnamed_153
Caption: by hierarchical clustering, using “SciPy” package in Python (Fig. 5b, c and Supplementary Data **1**)  Supplementary Data 1
Genes (5): CHURC1, H4C9, NUAK1, SNX7, VASN

Column: 41467_2021_25361_MOESM4_ESM.xlsx-Sheet1-Unnamed_154
Caption: by hierarchical clustering, using “SciPy” package in Python (Fig. 5b, c and Supplementary Data **1**)  Supplementary Data 1
Genes (5): KIF20A, LRRFIP2, LSM8, NDUFB2, NR4A1

Column: 41467_2021_25361_MOESM4_ESM.xlsx-Sheet1-Unnamed_156
Caption: by hierarchical clustering, using “SciPy” package in Python (Fig. 5b, c and Supplementary Data **1**)  Supplementary Data 1
Genes (5): ABI3BP, DGAT1, DSC2, HDGFL2, PDSS1

Column: 41467_2021_25361_MOESM4_ESM.xlsx-Sheet1-Unnamed_157
Caption: by hierarchical clustering, using “SciPy” package in Python (Fig. 5b, c and Supplementary Data **1**)  Supplementary Data 1
Genes (5): GMCL1, MAPK6, MUC5AC, PEDS1, POLE4

Column: 41467_2021_25361_MOESM4_ESM.xlsx-Sheet1-Unnamed_158
Caption: by hierarchical clustering, using “SciPy” package in Python (Fig. 5b, c and Supplementary Data **1**)  Supplementary Data 1
Genes (5): GUCY1A1, H4C3, MRPS6, NECTIN2, STING1

Column: 41467_2021_25361_MOESM4_ESM.xlsx-Sheet1-Unnamed_159
Caption: by hierarchical clustering, using “SciPy” package in Python (Fig. 5b, c and Supplementary Data **1**)  Supplementary Data 1
Genes (5): COX20, METTL15, POFUT2, RPL30, SRM

Column: 41467_2021_25361_MOESM4_ESM.xlsx-Sheet1-Unnamed_161
Caption: by hierarchical clustering, using “SciPy” package in Python (Fig. 5b, c and Supplementary Data **1**)  Supplementary Data 1
Genes (5): HYPK, NAGA, NUDCD2, RTKN2, UGGT2

Column: 41467_2021_25361_MOESM4_ESM.xlsx-Sheet1-Unnamed_162
Caption: by hierarchical clustering, using “SciPy” package in Python (Fig. 5b, c and Supplementary Data **1**)  Supplementary Data 1
Genes (5): FLRT3, NUAK2, PRPF18, PTMS, UNC5A

Column: 41467_2021_25361_MOESM4_ESM.xlsx-Sheet1-Unnamed_164
Caption: by hierarchical clustering, using “SciPy” package in Python (Fig. 5b, c and Supplementary Data **1**)  Supplementary Data 1
Genes (5): ARL6IP4, CXCR4, JADE2, ODAM, SFTA2

Column: 41467_2021_25361_MOESM4_ESM.xlsx-Sheet1-Unnamed_165
Caption: by hierarchical clustering, using “SciPy” package in Python (Fig. 5b, c and Supplementary Data **1**)  Supplementary Data 1
Genes (5): C3, RPLP0, RPS6KB2, SAMD8, XPOT

Column: 41467_2021_25361_MOESM4_ESM.xlsx-Sheet1-Unnamed_166
Caption: by hierarchical clustering, using “SciPy” package in Python (Fig. 5b, c and Supplementary Data **1**)  Supplementary Data 1
Genes (5): CTSH, DYNLL1, RPL17, UGT1A1, UPP1

Column: 41467_2021_25361_MOESM4_ESM.xlsx-Sheet1-Unnamed_167
Caption: by hierarchical clustering, using “SciPy” package in Python (Fig. 5b, c and Supplementary Data **1**)  Supplementary Data 1
Genes (5): DALRD3, PAM16, PRKAR1B, PRTG, SLC26A2

Column: 41467_2021_25361_MOESM4_ESM.xlsx-Sheet1-Unnamed_168
Caption: by hierarchical clustering, using “SciPy” package in Python (Fig. 5b, c and Supplementary Data **1**)  Supplementary Data 1
Genes (5): GALNT10, PRH1-TAS2R14, RAB11B, TMEM176A, UGT1A8

Column: 41467_2021_25361_MOESM4_ESM.xlsx-Sheet1-Unnamed_169
Caption: by hierarchical clustering, using “SciPy” package in Python (Fig. 5b, c and Supplementary Data **1**)  Supplementary Data 1
Genes (5): DCTN6, HLA-DRA, MTHFS, NAPA, UGT1A6

Column: 41467_2021_25361_MOESM4_ESM.xlsx-Sheet1-Unnamed_170
Caption: by hierarchical clustering, using “SciPy” package in Python (Fig. 5b, c and Supplementary Data **1**)  Supplementary Data 1
Genes (5): CAPN5, DCBLD2, DHDH, FZD8, SLC25A39

Column: 41467_2021_25361_MOESM4_ESM.xlsx-Sheet1-Unnamed_171
Caption: by hierarchical clustering, using “SciPy” package in Python (Fig. 5b, c and Supplementary Data **1**)  Supplementary Data 1
Genes (5): NRGN, PCDHA10, PLEKHJ1, SH3BP5L, VGLL1

Column: 41467_2021_25361_MOESM4_ESM.xlsx-Sheet1-Unnamed_173
Caption: by hierarchical clustering, using “SciPy” package in Python (Fig. 5b, c and Supplementary Data **1**)  Supplementary Data 1
Genes (5): ACTA1, C2CD4B, FASN, JAZF1, LMF1

Column: 41467_2021_25361_MOESM4_ESM.xlsx-Sheet1-Unnamed_174
Caption: by hierarchical clustering, using “SciPy” package in Python (Fig. 5b, c and Supplementary Data **1**)  Supplementary Data 1
Genes (5): BCAS1, HSPG2, MCTP1, NTAN1, RCL1

Column: 41467_2021_25361_MOESM4_ESM.xlsx-Sheet1-Unnamed_175
Caption: by hierarchical clustering, using “SciPy” package in Python (Fig. 5b, c and Supplementary Data **1**)  Supplementary Data 1
Genes (5): ANKRD37, CEMIP, FADS2, TAPBP, UPK3B

Column: 41467_2021_25361_MOESM4_ESM.xlsx-Sheet1-Unnamed_176
Caption: by hierarchical clustering, using “SciPy” package in Python (Fig. 5b, c and Supplementary Data **1**)  Supplementary Data 1
Genes (5): CDR2L, CYP1B1, IFITM10, KIF1C, RPL35A

Column: 41467_2021_25361_MOESM4_ESM.xlsx-Sheet1-Unnamed_177
Caption: by hierarchical clustering, using “SciPy” package in Python (Fig. 5b, c and Supplementary Data **1**)  Supplementary Data 1
Genes (5): HLA-DRB5, POLR2F, PTRH1, S100A16, TSPAN7

Column: 41467_2021_25361_MOESM4_ESM.xlsx-Sheet1-Unnamed_178
Caption: by hierarchical clustering, using “SciPy” package in Python (Fig. 5b, c and Supplementary Data **1**)  Supplementary Data 1
Genes (5): ACSS2, MME, MUC6, RANBP17, TAF9B

Column: 41467_2021_25361_MOESM4_ESM.xlsx-Sheet1-Unnamed_179
Caption: by hierarchical clustering, using “SciPy” package in Python (Fig. 5b, c and Supplementary Data **1**)  Supplementary Data 1
Genes (5): CLDN4, FAM13A, FUS, RHBDD1, STUB1

Column: 41467_2021_25361_MOESM4_ESM.xlsx-Sheet1-Unnamed_180
Caption: by hierarchical clustering, using “SciPy” package in Python (Fig. 5b, c and Supplementary Data **1**)  Supplementary Data 1
Genes (5): CLTB, GPRC5A, PRCP, SLC39A10, ZNFX1

Column: 41467_2021_25361_MOESM4_ESM.xlsx-Sheet1-Unnamed_182
Caption: by hierarchical clustering, using “SciPy” package in Python (Fig. 5b, c and Supplementary Data **1**)  Supplementary Data 1
Genes (5): ATP6AP2, FBXO27, H3C7, LRP8, MGLL

Column: 41467_2021_25361_MOESM4_ESM.xlsx-Sheet1-Unnamed_183
Caption: by hierarchical clustering, using “SciPy” package in Python (Fig. 5b, c and Supplementary Data **1**)  Supplementary Data 1
Genes (5): NR1H4, PLBD1, SLIRP, TRIM7, YAP1

Column: 41467_2021_25361_MOESM4_ESM.xlsx-Sheet1-Unnamed_184
Caption: by hierarchical clustering, using “SciPy” package in Python (Fig. 5b, c and Supplementary Data **1**)  Supplementary Data 1
Genes (5): AIG1, IL1A, MAP1LC3B, PXMP2, TTC13

Column: 41467_2021_25361_MOESM4_ESM.xlsx-Sheet1-Unnamed_185
Caption: by hierarchical clustering, using “SciPy” package in Python (Fig. 5b, c and Supplementary Data **1**)  Supplementary Data 1
Genes (5): MFGE8, NSDHL, SLC38A2, SRF, UFD1

Column: 41467_2021_25361_MOESM4_ESM.xlsx-Sheet1-Unnamed_186
Caption: by hierarchical clustering, using “SciPy” package in Python (Fig. 5b, c and Supplementary Data **1**)  Supplementary Data 1
Genes (5): EFNA1, H2AC14, HERC6, MTERF3, NAPEPLD

Column: 41467_2021_25361_MOESM4_ESM.xlsx-Sheet1-Unnamed_188
Caption: by hierarchical clustering, using “SciPy” package in Python (Fig. 5b, c and Supplementary Data **1**)  Supplementary Data 1
Genes (5): CAPN6, HLA-F, LSS, SLC16A7, TTC3

Column: 41467_2021_25361_MOESM4_ESM.xlsx-Sheet1-Unnamed_189
Caption: by hierarchical clustering, using “SciPy” package in Python (Fig. 5b, c and Supplementary Data **1**)  Supplementary Data 1
Genes (5): BNIP3, EMP1, GPR155, PTMS, ZNF428

Column: 41467_2021_25361_MOESM4_ESM.xlsx-Sheet1-Unnamed_191
Caption: by hierarchical clustering, using “SciPy” package in Python (Fig. 5b, c and Supplementary Data **1**)  Supplementary Data 1
Genes (5): LY75-CD302, LYPD3, MMAB, NT5DC2, TGFB2

Column: 41467_2021_25361_MOESM4_ESM.xlsx-Sheet1-Unnamed_192
Caption: by hierarchical clustering, using “SciPy” package in Python (Fig. 5b, c and Supplementary Data **1**)  Supplementary Data 1
Genes (5): CD55, DNASE1L1, H2BC9, PHACTR4, TMA7

Column: 41467_2021_25361_MOESM4_ESM.xlsx-Sheet1-Unnamed_193
Caption: by hierarchical clustering, using “SciPy” package in Python (Fig. 5b, c and Supplementary Data **1**)  Supplementary Data 1
Genes (5): PARL, POLR3H, REEP6, SLC2A1, TUSC1

Column: 41467_2021_25361_MOESM4_ESM.xlsx-Sheet1-Unnamed_194
Caption: by hierarchical clustering, using “SciPy” package in Python (Fig. 5b, c and Supplementary Data **1**)  Supplementary Data 1
Genes (5): ACADS, AKR1C3, CTXN1, LMAN2L, RPS6KA4

Column: 41467_2021_25361_MOESM4_ESM.xlsx-Sheet1-Unnamed_195
Caption: by hierarchical clustering, using “SciPy” package in Python (Fig. 5b, c and Supplementary Data **1**)  Supplementary Data 1
Genes (5): AKR1C4, GAS2L1, OPHN1, RPL22L1, SSR3

Column: 41467_2021_25361_MOESM4_ESM.xlsx-Sheet1-Unnamed_196
Caption: by hierarchical clustering, using “SciPy” package in Python (Fig. 5b, c and Supplementary Data **1**)  Supplementary Data 1
Genes (5): FRAS1, H2BC17, MCRIP1, PDAP1, SLC37A3

Column: 41467_2021_25361_MOESM4_ESM.xlsx-Sheet1-Unnamed_197
Caption: by hierarchical clustering, using “SciPy” package in Python (Fig. 5b, c and Supplementary Data **1**)  Supplementary Data 1
Genes (5): ADSS1, EPC2, LRRC37A, P3H3, SARNP

Column: 41467_2021_25361_MOESM4_ESM.xlsx-Sheet1-Unnamed_199
Caption: by hierarchical clustering, using “SciPy” package in Python (Fig. 5b, c and Supplementary Data **1**)  Supplementary Data 1
Genes (5): CPSF6, FAM185A, MPND, PPP1R1B, SULF2

Column: 41467_2021_25361_MOESM4_ESM.xlsx-Sheet1-Unnamed_200
Caption: by hierarchical clustering, using “SciPy” package in Python (Fig. 5b, c and Supplementary Data **1**)  Supplementary Data 1
Genes (5): COMMD6, FERMT1, GMCL1, TTYH1, ZNF749

Column: 41467_2021_25361_MOESM4_ESM.xlsx-Sheet1-Unnamed_201
Caption: by hierarchical clustering, using “SciPy” package in Python (Fig. 5b, c and Supplementary Data **1**)  Supplementary Data 1
Genes (5): CHIC2, H2AC8, LETM1, NFATC4, TRIM14

Column: 41467_2021_25361_MOESM4_ESM.xlsx-Sheet1-Unnamed_202
Caption: by hierarchical clustering, using “SciPy” package in Python (Fig. 5b, c and Supplementary Data **1**)  Supplementary Data 1
Genes (5): ADAMTS17, BRMS1L, GNE, LAMTOR1, SLC7A11

Column: 41467_2021_25361_MOESM4_ESM.xlsx-Sheet1-Unnamed_203
Caption: by hierarchical clustering, using “SciPy” package in Python (Fig. 5b, c and Supplementary Data **1**)  Supplementary Data 1
Genes (5): DAP, EFNA5, LUC7L3, SCNN1A, SF3B4
